Gene lists read by software from the paper's tables and supplementary files (Rummagene). Names were converted to human gene symbols, whatever the organism studied; row order is not kept.

Genes (35): AHNAK2 BCLAF1 CACTIN CERS2 DNAJC8 DVL1 FIP1L1 FUS H2BC26 HACD2 HAUS2 HMGXB4 HNRNPA1 HNRNPA2B1 HNRNPA3 LYZ MACROH2A1 NONO PCNP PFKL PNN POLR1G PSPC1 RABL6 RASSF7 RBM17 RBM27 SERBP1 SERF2 SF3A2 SRSF1 TAF15 TCOF1 U2AF1 ZC3H18
Column: pnas.2322974121.sapp.pdf-0-Gene

Genes (35): ARHGEF1 ARMCX2 ATP5IF1 ATP6V1E1 CAVIN1 CCDC124 CDSN CEP170 H3-3A H3C15 HNRNPAB ITPR1 ITPR3 KNOP1 KRT72 LMO7 MAP4K4 MPHOSPH10 MTOR NCBP3 NCKAP1 NOL8 OAS3 PC PPHLN1 PRRC2B RAB3GAP2 RBM25 RNPS1 RP9 SAFB SRRM1 SUB1 TCERG1 USP9X
Column: pnas.2322974121.sapp.pdf-0-Gene_1

Genes (34): ACACA ALB BCR BLVRA CCAR1 CCAR2 CLTC CNOT1 COLGALT1 DIP2B DNAJC9 DSG1 EDF1 ELAC2 ELP1 GBF1 KRT78 MCCC1 MINK1 MTDH PCF11 RANBP2 RBBP6 RBM15B S100A10 SAFB2 SAMD9 SCAF11 SF3B2 SMG8 SRSF11 SRSF3 TGM2 U2SURP
Column: pnas.2322974121.sapp.pdf-0-Gene_2

Genes (36): ATP2B4 CYCS DDB1 DDX42 DPP3 EMC7 EML4 GBP1 HNRNPA0 HUWE1 INF2 KTN1 LYAR MECP2 MOGS MYH10 MYH14 NSRP1 PCCA PDCD4 PKN2 PPIG RBM33 RBM39 RBM42 RICTOR ROCK2 SART1 SART3 SBF1 SNW1 SREK1IP1 SYNJ2 TNPO3 TRIR TXN
Column: pnas.2322974121.sapp.pdf-1-Gene

Genes (36): AP2B1 AUP1 CAPN1 CARMIL1 CD151 DYNC1H1 EBP ECPAS EHD4 FAR1 FLNA HMGN4 HNRNPF JUP LDHAL6B LRRC40 MAP1S MTRR NUP188 PICALM PINX1 SKIC2 SKIC3 SSRP1 SUMO2 SUN1 TAF3 TMA7 TMED10 TRABD TSN URB1 VAPA XPO7 YTHDC2 ZNF281
Column: pnas.2322974121.sapp.pdf-1-Gene_1

Genes (36): ACO1 AHNAK ARHGAP18 ARMCX3 ASCC3 ATP13A1 CCNT1 COPB1 DEK EIF4G3 EPB41L1 GCN1 HBS1L HMGB1 HMGB2 HNRNPC ILK LARP7 LMAN2 LUC7L2 MACF1 NKD2 PLEC POLE PTPRF RBM14 RBM26 RPS6KA3 S100A16 SF1 SFPQ SPTBN1 STATH TRIM16 TRMT1L U2AF2
Column: pnas.2322974121.sapp.pdf-1-Gene_2

Genes (35): AP2A1 ARHGAP1 ATL3 CARS1 CLTC DHCR7 DSP EIF5B EPB41L2 FADS2 FLNA HECTD1 HS2ST1 INPPL1 KMT2A MAP2K3 MRPL1 MYH9 NAA25 NDUFB5 PLAA PPFIA1 PRIM2 PTPA RBM34 SON SSR1 STRBP SVIL TRIM25 UBR5 UGT8 UPF2 ZC3H13 ZNF800
Column: pnas.2322974121.sapp.pdf-2-Gene

Genes (35): AP3B1 ATP6V1H B4GALT1 CMBL DHCR24 DHRS7B DNAJB1 EHD2 EIF4G1 ERGIC1 FANCI GEMIN5 H1-10 HACL2 HMGA1 HSPB1 MORF4L2 NCAPG NRDC OSBPL8 PREB PRKCA PRMT5 RHOG RRAGB SACM1L SCAMP3 SEC24C SGPL1 SQOR TRIO TRMT10C TSLIG3A VTI1B ZC3H15
Column: pnas.2322974121.sapp.pdf-2-Gene_1

Genes (34): ACTR2 ARL6IP5 CAPN2 CCN1 CHLSN COPS3 CSNK2A1 CXCR4 CYC1 DDX23 EXOC4 FASN FLNB GHITM HNRNPD LPCAT1 MAP1B NELFA NOL6 NSDHL NUP153 NUP205 PGM1 PGRMC2 PLEC PODXL POLR1F POLR2B RPN2 STXBP1 TOMM70 UBE2M UNC13D XPO1
Column: pnas.2322974121.sapp.pdf-2-Gene_2

Genes (35): ACSL4 CAMK2G CCDC47 CDC45 COPB2 CORO1C CTNNA1 CYFIP1 DNTTIP2 DPYSL3 DST GTF3C4 H1-3 HSD17B12 ILF2 IPO9 ITGB1 KRT85 KYNU LPGAT1 NFIB NUCLEOLIN NUP214 PSMC1 RNF213 SCYL1 SEC63 SLC2A1 SRP54 TARS1 TMPO UFL1 VAT1 WASHC4 WBP11
Column: pnas.2322974121.sapp.pdf-3-Gene

Genes (35): AHNAK2 ATP5IF1 AZGP1 BCLAF1 CACTIN CDSN CINP DNAJC8 DVL1 FIP1L1 H2BC26 H3C15 HAUS2 HNRNPA1 HNRNPA2B1 HNRNPA3 LORICRIN LYZ MACROH2A1 NCBP3 PPHLN1 RASSF7 RBM25 RBM27 RNPS1 RP9 SAFB SERBP1 SERF2 SF3A2 SF3B2 SRSF1 TAF15 U2AF1 ZC3H18
Column: pnas.2322974121.sapp.pdf-3-Gene_1

Genes (34): ALB ARHGEF1 ARMCX2 ATP6V1E1 COLGALT1 DCD DDX42 DNAJC19 DSG1 EDF1 FUS HMGXB4 KRT72 MAP4K4 NOL8 NONO OAS3 PCF11 PCNP PIP PNN PSPC1 RABL6 RBBP6 RBM15B RBM17 SAFB2 SNW1 SRRM1 SRSF11 SUB1 TCERG1 TRIR TXN
Column: pnas.2322974121.sapp.pdf-3-Gene_2

Genes (34): ARMCX3 BCR CALML5 CCAR1 CCAR2 CCDC124 CSN2 CSN3 DNAH8 GOT1 HACD2 HNRNPA0 HNRNPAB ITPR1 KRT78 LMO7 LRRC40 NCKAP1 NR2F2 NSRP1 PPIG PRRC2B RBM26 RBM33 RBM39 RICTOR SAMD9 SART1 SCAF11 SRSF3 SYNJ2 TCOF1 U2AF2 U2SURP
Column: pnas.2322974121.sapp.pdf-4-Gene

Genes (35): ACOX3 BLVRA CACYBP CEP170 DDB1 DSC1 DSP EMC7 EPB41L1 FLNA GIMAP7 HRNR ITPR3 KNOP1 MFAP1 MOGS MPHOSPH10 PC POLR1G PRIM2 RNPEP SBF1 SF1 SMG8 SON SQOR SREK1IP1 SRP54 SUN1 TRABD UBE2M UFL1 UGT8 YTHDC2 ZFC3H1
Column: pnas.2322974121.sapp.pdf-4-Gene_1

Genes (35): ABCD1 CARMIL1 CAVIN1 CDK12 CSN1S1 DIP2B DPP3 DVL3 ELAC2 ELP1 FANCI GNPAT HNRNPF HSPA4L JPH2 JUP MELK MINK1 MYH14 NUCLEOLIN PCCA PINX1 POLE PRP4K RAB3GAP2 RHOG S100A16 SART3 SCAF1 SMCHD1 STEEP1 SVIL TRMT1L VAPA WBP11
Column: pnas.2322974121.sapp.pdf-4-Gene_2

Genes (35): CARS1 CCNT1 CERS2 CMBL DHRS7B DPYSL3 FAM111B HLTF INF2 INPPL1 KRT1 KRT14 KRT9 MAP1S MAP2K3 MCCC1 MICU2 NELFA NOL6 PKN2 PLAA POLR2B PPIP5K2 PREB PRKCA RBM14 SCAMP3 SFPQ SGPL1 SNRPB2 STXBP1 THOC2 TRIM25 UPF2 ZNF638
Column: pnas.2322974121.sapp.pdf-5-Gene

Genes (36): ACO1 AGPS AP2A1 ARHGAP5 CCDC93 CYCS DDX23 EIF4G1 FLG2 FLNA GBP1 GEMIN5 HBS1L HMGN4 HNRNPC HS2ST1 KAT7 KRT10 LMAN2 LUC7L2 MAGT1 MTRR NAA25 NKD2 NKRF PLCB3 POLR1A PPFIA1 PTPRF RBM42 SMC1A STRBP TGM2 TRAM1 XPC ZC3H13
Column: pnas.2322974121.sapp.pdf-5-Gene_1

Paper: PMC11126954
